Gene lists read by software from the paper's tables and supplementary files (Rummagene). Names were converted to human gene symbols, whatever the organism studied; row order is not kept.

Genes (74): AGK, AKT1, ALDH1A2, ATF6, ATXN1, BRD4, CCN2, CD38, CHUK, CREB1, CREBBP, CTNNB1, CXCL12, DICER1, EDN1, EGFR, EGR1, ELL2, EP300, ERG, ERN1, FEV, FGF10, FGF2, FOS, GDNF, HOXA10, IKBKB, IKBKG, IKZF1, IKZF3, IL4, IL6, KDM1A, KDM5A, KDM6A, KLF3, MAP4K4, MASTL, MKNK1, MTOR, MYC, MYOD1, NEUROD1, NEUROG3, NFE2L2, NGLY1, NRF1, OSM, PLD1, PRKAA1, PRKAA2, REST, SMAD3, SMARCA2, SMARCA4, SOX10, SOX4, SP1, SP3, SPDEF, SPP1, SREBF1, SRF, STAT4, TCF7L2, TFEB, TGFBR2, TP53, TP73, VEGFA, WT1, XBP1, ZAP70
Column: mmc3.xlsx-Sheet1-Table_S2_Upstream_analysis_in_hippocampus_temporal_cortex_and_dorsal_raphe_nucleus_DRN

Paper: PMC10909786
